Paper: PMC12804369
Gene lists read by software from the paper's tables and supplementary files (Rummagene). Names were converted to human gene symbols, whatever the organism studied; row order is not kept.

Column: main.nxml-Table_1-Gene
Genes (5): MYLK COL3A1 NOTCH1 FBN1 TGFBR1
